Paper: PMC13782929 (part 2 of 2)
Source: Rummagene, which extracts columns of genes from supplementary tables. Genes are given as human symbols even where the study used another organism, and not in the table's order.

Column: mmc3.xlsx-cluster1-gene
Genes (1381): AACS, ABCE1, ABCG1, ABHD6, ABLIM1, ABRACL, ABTB2, ACACA, ACIN1, ACO1, ACP1, ACSS3, ACTG1, ACYP2, ADAM12, ADAMTS12, ADAMTS19, ADAMTS20, ADAMTS9, ADCY2, ADCY9, ADGRD1, ADGRG2, ADGRL2, ADGRL3, ADI1, ADRA2C, AFAP1L1, AFF1, AFF3, AGAP1, AK6, AKAP12, AKIRIN1, ALCAM, ALDH1A2, ALKBH7, ALPK2, ALYREF, AMD1, AMOTL1, AMOTL2, ANKRD40, ANKUB1, ANP32A, ANP32B, ANPEP, ANXA2, AOPEP, APBB2, APCDD1L, APEH, APOBEC3G, APOC1, APOE, APP, ARF1, ARF6, ARHGAP10, ARHGAP24, ARHGAP28, ARHGAP31, ARHGAP6, ARHGEF3, ARID1A, ARID1B, ARID3A, ARL17B, ARL2, ARL4C, ARL4D, ARL5A, ARPC1B, ARPC5L, ARPP19, ASCC3, ASS1, ATAD2, ATAD2B, ATF4, ATF7IP2, ATG10, ATL2, ATP1A1, ATP2B1, ATP5F1A, ATP5F1B, ATP5MC3, ATP5ME, ATP5MF, ATP6V0E1, ATP6V1G1, ATRNL1, ATXN7L1, AUTS2, AXIN2, B3GAT2, B4GALT4, BACC1, BAG3, BAMBI, BAZ1A, BAZ1B, BBLN, BCAR3, BCAS1, BCAS3, BCAT1, BCL11A, BCLAF1, BICC1, BIRC6, BLOC1S1, BMERB1, BMP2, BMP5, BMPER, BMPR1A, BMPR2, BNIP3, BOLA3, BRD2, BTBD9, BTF3, BZW1, C12orf57, C1GALT1, C1QBP, C1QTNF6, C6orf62, CA2, CACHD1, CACNA1B, CACNA1C, CACNA2D1, CACNA2D3, CADM1, CALD1, CALM2, CALR, CAPNS1, CAPRIN1, CASP6, CAST, CBFA2T2, CBX1, CBX3, CCAR1, CCBE1, CCDC122, CCDC138, CCDC33, CCDC85B, CCND1, CCND2, CCS, CCT2, CCT8, CD200, CD24, CD63, CD81, CDC20, CDC25A, CDC26, CDC37, CDC6, CDCA7, CDCA7L, CDH11, CDH18, CDH2, CDH20, CDH22, CDH4, CDK14, CDK19, CDK2AP1, CDK4, CDK6, CDX1, CDX2, CDYL, CECR2, CENPE, CENPH, CENPP, CENPV, CEP112, CEP85L, CER1, CERS4, CERS6, CFDP1, CFLAR, CGNL1, CHCHD3, CHD7, CHGA, CHID1, CHMP2A, CHN1, CHORDC1, CHRNA3, CHRNB4, CHURC1, CIP2A, CITED2, CKS1B, CKS2, CLCN5, CLDN6, CLIC1, CLPP, CLSPN, CLSTN2, CLTA, CLYBL, CMAS, CMC2, CMSS1, CMTM8, CNBP, CNKSR3, CNTNAP2, CNTNAP5, COA1, COA4, COCH, COL13A1, COL18A1, COL1A2, COL23A1, COL5A1, COL6A2, COL9A2, COLEC12, COPB1, COPRS, COPS6, CORO1C, COX5B, COX6B1, COX7C, COXFA4, CPE, CPSF7, CRABP1, CRABP2, CRLS1, CROT, CS, CSDE1, CSMD2, CSTB, CTIF, CTNNA2, CTNNAL1, CTNNB1, CTNND2, CTSC, CUL1, CUTA, CUZD1, CYB5A, CYC1, CYCS, CYP26A1, CYYR1, DACT1, DBI, DBN1, DCPH1, DCTN2, DCTPP1, DDAH1, DDHD1, DDT, DDX21, DECR1, DEK, DGKB, DGKG, DHCR24, DHFR, DHTKD1, DHX15, DHX32, DHX33, DHX9, DIAPH1, DIAPH2, DIAPH3, DICER1, DIMT1, DKC1, DLG2, DLL3, DNAAF2, DNAAF9, DNAJA1, DNAJC1, DNAJC2, DNM1, DNMT3B, DOCK4, DOK6, DPM1, DPY30, DPYSL2, DSCAM, DSP, DTL, DTNA, DTWD2, DTYMK, DUT, DYNC1H1, DYNC1I2, DYNLL1, DYNLT1, E2F3, E2F7, EBNA1BP2, ECH1, ECHDC1, EDA, EEF1A1, EEF1E1, EEF1G, EEF2, EEPD1, EFNB2, EGFLAM, EID1, EIF1AX, EIF2S1, EIF3A, EIF3D, EIF3F, EIF3G, EIF3J, EIF3L, EIF4A1, EIF4A3, EIF4EBP2, EIF4G2, EIF5, EIF5A, ELAPOR2, ELL2, ELMO1, ELMOD3, ELOB, EML4, ENAH, ENC1, ENO1, ENOPH1, ENPP1, ENTREP2, ENY2, EOMES, EPB41L4A, EPC2, EPHA2, EPHA4, ERH, ERI3, ERVK3-1, ESF1, ETF1, ETV1, EVA1B, EWSR1, EXOSC3, EXT1, EZH2, EZR, FAAP20, FABP5, FADS2, FAF1, FAIM, FAM110B, FAM120A, FAM177A1, FAM219A, FAM24B, FAM3C, FAM89A, FARP1, FASN, FAT3, FBLIM1, FBLN1, FBN2, FBRSL1, FBXO45, FBXO5, FCHSD2, FDX1, FEN1, FERMT2, FGF12, FGF13, FGF17, FGFBP3, FGFR1, FHIT, FHL3, FILIP1L, FKBP8, FLNC, FLT1, FN1, FNIP2, FOXC1, FOXF1, FOXN3, FOXO1, FOXP1, FRAS1, FREM1, FSCN1, FSHR, FST, FUT8, FXR1, FZD2, G3BP1, GABBR2, GABRB3, GAD1, GAL, GALNT10, GALNT13, GALNT17, GAPDH, GATA6, GBE1, GCNT2, GCSH, GFOD1, GLDC, GLI3, GLIPR2, GLO1, GLRX5, GMNN, GNA11, GNAO1, GNAQ, GNB1, GNB4, GNG10, GNG4, GNL3, GNPNAT1, GOLGB1, GPATCH4, GPC3, GPC4, GPD2, GPHN, GPR176, GPR55, GRAMD1A, GRB10, GREB1, GREB1L, GRIK2, GRIN2B, GRP, GSC, GTF2A2, GTF2F2, GTF2IRD1, GTF3A, GTF3C4, GTF3C6, GULP1, H1-10, H1-3, H1-4, H1-5, H2AC6, H2AX, H2AZ1, H2AZ2, H2BC11, H3-3A, H3-3B, HAND1, HAPLN1, HAS2, HCFC1, HDAC1, HDDC2, HDGFL2, HEBP2, HECW2, HIF3A, HIP1, HIVEP2, HK2, HLA-A, HLA-C, HMGA2, HMGN2, HMGN3, HNRNPA0, HNRNPDL, HNRNPF, HNRNPH1, HNRNPH3, HNRNPL, HNRNPM, HNRNPR, HOXB2, HPRT1, HS3ST3A1, HS6ST1, HSD17B11, HSP90B1, HSPA5, HSPA8, HSPB1, HSPE1, HSPH1, HUNK, HYCC1, IARS1, ID1, ID2, ID3, IDI1, IER3, IFRD1, IFT43, IGF1R, IGF2BP1, IGF2BP3, IGFBP5, IGSF3, IL17RD, IL1RAPL2, IMMT, IMP3, IMPDH2, INHBB, INPP4A, INTS7, IPO7, IQGAP2, IRS1, IRX3, ISG20L2, ITGA5, ITGA9, ITGAE, ITGB1, ITM2A, ITPR1, JAKMIP2, JAM3, JCAD, JMJD1C, JPT1, JUND, KALRN, KANTR, KAZN, KCNB2, KCNH5, KCNMB4, KCNQ2, KCNQ5, KCTD8, KDELR1, KDM5B, KHDRBS3, KHSRP, KIAA1217, KIAA1328, KIF16B, KIF22, KIF26B, KIF5C, KIZ, KLHL4, KPNB1, KRR1, KRT18, KRT8, KRTCAP2, LAMA1, LAMA2, LAMTOR5, LAPTM4B, LARP1, LARS1, LBH, LDB2, LDLRAD3, LEF1, LGR5, LHFPL2, LHFPL6, LHX1, LIMCH1, LIMS1, LIN28A, LIN28B, LIPG, LMNA, LMNB2, LMO4, LPAR1, LRFN5, LRP10, LRP1B, LRP6, LRRC2, LRRC58, LRRC75A, LRRTM1, LRRTM4, LSAMP, LSM1, LSM3, LSM5, LSM6, LTV1, LUC7L3, LYAR, LZTS1, MACROH2A2, MAD1L1, MAD2L1, MAGED2, MAGI3, MAGOHB, MAML3, MAN1A1, MAN2A1, MAP1B, MAP4K5, MAPK4, MAPK8, MAPRE1, MAPRE2, MARCKS, MARK1, MARK4, MAT2A, MAT2B, MAZ, MBNL1, MBNL3, MCC, MCF2L2, MCL1, MCM10, MCM2, MCM3, MCM4, MCM7, MCMBP, MCUB, MDM2, MED12L, MED13L, MEIS1, MEIS2, MESP2, MEST, MEX3D, MFHAS1, MGAT5, MGMT, MGST2, MIA3, MICOS10, MICOS13, MID1IP1, MIDN, MIX23, MIXL1, MLPH, MLXIP, MMP16, MMS22L, MND1, MOCS2, MPC1, MPC2, MPHOSPH10, MPZL1, MRFAP1, MRFAP1L1, MRPL1, MRPL13, MRPL15, MRPL17, MRPL18, MRPL21, MRPL28, MRPL32, MRPL34, MRPL42, MRPL50, MRPL51, MRPL52, MRPS21, MRPS23, MRPS24, MRPS28, MRTO4, MSGN1, MSH2, MSX1, MSX2, MT-ATP6, MT-CO1, MT-CO3, MT-CYB, MT-ND1, MT-ND2, MT-ND3, MT-ND4, MT-ND4L, MT-ND5, MT1X, MT2A, MTAP, MTDH, MTHFD2, MTSS1, MVB12A, MXD4, MYCBP2, MYL9, MYLIP, MYO1B, MZT2A, MZT2B, NAA15, NAA50, NALF1, NAP1L1, NAV2, NAXE, NBEAL1, NCOA1, NCOA4, NCOA5, NDEL1, NDUFA13, NDUFA7, NDUFAB1, NDUFAF4, NDUFAF6, NDUFB3, NDUFB7, NDUFS8, NECTIN2, NELL2, NEO1, NES, NET1, NETO2, NHS, NHSL1, NICOL1, NIFK, NIN, NINL, NIP7, NIPSNAP1, NKAIN2, NKAIN3, NKD1, NLGN4X, NME1, NME4, NMRAL1, NMT1, NOL7, NOP14, NOP56, NOP58, NPM1, NQO2, NR6A1, NRCAM, NRG3, NRIP1, NRP1, NRP2, NRXN3, NSUN7, NT5DC2, NTM, NTN1, NTN4, NTRK3, NTS, NUAK1, NUDCD2, NUDT11, NUDT4, NUMB, NUP153, NUP50, NUP54, NUP58, NUSAP1, NUTF2, NXT1, OAT, OAZ1, ODC1, ODF2, OLA1, OLFM1, OPA1, ORMDL1, OSBPL3, OTX2, P3H2, PA2G4, PAAF1, PABPC1, PABPC4, PABPN1, PACS1, PAK1IP1, PALLD, PALM2AKAP2, PARD3B, PAX2, PAXIP1, PBRM1, PCBP1, PCBP2, PCDH11X, PCDH17, PCDH19, PCDH7, PCLAF, PCNA, PCNX4, PDCD5, PDCD6, PDE3B, PDHA1, PDIA3, PDIA6, PDK1, PDSS1, PDXK, PDZD2, PEAK1, PEBP1, PELI2, PFDN2, PGK1, PGLS, PGP, PGRMC1, PHF14, PHF5A, PHF6, PHYKPL, PIAS2, PIK3CB, PIK3R3, PIP4P2, PJA2, PKDCC, PKIB, PKM, PKNOX2, PKP4, PLA2G12A, PLCXD3, PLD5, PLEKHA6, PLIN3, PLK2, PLPP1, PLPP4, PLSCR1, PLSCR2, PLTP, PNO1, PNRC1, PODXL, POLA1, POLD4, POLE4, POLQ, POLR2A, POLR2J3, POLR2K, POLR3K, POP7, PPA1, PPAT, PPFIBP1, PPIA, PPIF, PPIG, PPIP5K2, PPM1A, PPM1H, PPP2R2B, PPP3CA, PPP3R1, PPRC1, PRCP, PRDX1, PRDX3, PRICKLE1, PRIM2, PRKG1, PRKN, PRMT1, PRTFDC1, PRTG, PRXL2A, PSAP, PSD3, PSIP1, PSKH2, PSMA7, PSMB5, PSMC3, PSMD2, PSMD4, PSMD9, PSME2, PSMG1, PTBP1, PTCH1, PTCHD4, PTK2, PTPN13, PTPN2, PTPRK, PTTG1, PUM1, PUM2, PYGO1, QKI, R3HDM2, RAB26, RAB31, RAB3B, RAB3C, RAB5IF, RABAC1, RABGAP1L, RABGEF1, RAC3, RACK1, RAD51B, RALGPS2, RALYL, RAN, RANBP1, RASAL2, RASGRP3, RBBP6, RBBP8, RBFOX1, RBM28, RBM3, RBM47, RBP1, RCAN2, RCC1, RCC2, RCN2, REV3L, RFFL, RFWD3, RGS17, RGS7, RHOB, RHOBTB3, RIDA, RILPL1, RIOK1, RNASEH2B, RNASEK, RND3, RNF115, RNF138, RNF150, RNF152, RNF175, RNF181, RNF220, RNF24, RNF7, ROBO1, ROBO2, ROCK2, ROR1, ROR2, RORA, RPL12, RPL22L1, RPL27A, RPL28, RPL29, RPL3, RPL32, RPL34, RPL35, RPL36, RPL36A, RPL37, RPL37A, RPL39, RPL41, RPL6, RPL8, RPLP0, RPLP2, RPP30, RPS10, RPS12, RPS14, RPS15, RPS15A, RPS19, RPS19BP1, RPS2, RPS20, RPS25, RPS26, RPS28, RPS5, RPS6KA3, RPS6KA6, RPS8, RPSA, RRAS, RRBP1, RRM2, RRP15, RRP1B, RRS1, RSL1D1, RSPO3, RUBCNL, RUVBL2, RWDD1, RYBP, S100A10, S100A13, SALL4, SAMD11, SAMD8, SAP30, SCAI, SCD, SCFD2, SDHC, SDHD, SDK1, SDK2, SEH1L, SELENOF, SELENOT, SELENOW, SEMA3C, SEMA6D, SENP6, SEPTIN6, SEPTIN9, SERF2, SERP1, SERPINB6, SERPINB9, SERPINE2, SESN3, SETBP1, SEZ6L2, SF3B2, SF3B6, SFPQ, SFRP1, SFRP2, SH3KBP1, SHB, SHISA9, SHISAL2B, SIPA1L1, SIPA1L2, SIVA1, SKAP2, SLC12A2, SLC1A3, SLC22A3, SLC25A1, SLC25A21, SLC25A6, SLC26A3, SLC2A1, SLC35D4, SLC35F3, SLC38A1, SLC39A10, SLC39A7, SLC39A8, SLC46A3, SLC7A5, SLIT2, SLIT3, SLTM, SMAD2, SMAD3, SMAD5, SMARCA1, SMARCA5, SMC5, SMC6, SMG6, SNAI2, SND1, SNRPA, SNRPA1, SNRPD1, SNRPD2, SNRPF, SOBP, SOCS1, SOX11, SOX5, SP3, SP5, SPATA13, SPATS2L, SPIN1, SPON1, SPSB4, SRGAP3, SRP19, SRP9, SRPK1, SRSF1, SRSF10, SRSF2, SRSF3, SRSF6, SRSF7, SRSF9, SS18L2, SSB, SSBP1, SSBP2, SSH2, SSR2, SSR4, ST3GAL2, ST6GAL1, ST6GALNAC3, ST8SIA6, STAG1, STAG2, STARD7, STAT3, STEAP1B, STMN1, STON2, STRBP, STT3B, STX16, SUB1, SULF2, SUMO1, SUMO2, SURF2, SYN3, SYNCRIP, SYNDIG1, TACC2, TAF3, TAGLN, TALDO1, TANC1, TAOK3, TARDBP, TASOR2, TASP1, TBC1D4, TBPL1, TBX3, TBXT, TCEAL4, TCEAL9, TCF12, TCF25, TCF4, TCF7, TCF7L1, TCP11L1, TECR, TENM1, TENM4, TESK2, TFAM, TFDP1, TGFB1, TGIF1, THADA, THSD7A, TIA1, TIAM1, TIAM2, TIMCC, TIMM17A, TIPE1, TJP1, TKT, TLE3, TLE5, TLN1, TLN2, TM9SF3, TMA7, TMEFF1, TMEM131, TMEM132B, TMEM132C, TMEM135, TMEM14C, TMEM150C, TMEM160, TMEM167A, TMEM256, TMEM258, TMEM51, TMEM64, TMOD1, TMSB4X, TMTC2, TNC, TNFRSF11B, TNFRSF21, TNIK, TNNT1, TNPO1, TNRC6B, TNRC6C, TOMM22, TOMM34, TOMM40, TOMM5, TOMM7, TOPBP1, TP53I11, TPCN1, TPRKB, TRA2B, TRABD2B, TRIAP1, TRIM28, TRIM44, TRIM71, TRIO, TRMT9B, TRPM3, TRPM7, TRPS1, TSC22D2, TSLIG1, TSTD1, TTC29, TTC39B, TUBA1B, TUBA1C, TUBB2A, TUBB2B, TUBB4B, TXN, U2SURP, UBC, UBE2E3, UBE2J1, UBE2Q1, UBE3A, UBTF, UBXN1, UCHL1, UCHL3, UCK2, UGDH, UHRF1, UNC13A, UNC5C, UNC5D, UNG, UQCC2, UQCC3, UQCC5, UQCR11, URB1, URI1, USP1, USP10, USP25, USP47, UST, UTP14A, UTP20, VAMP8, VAV3, VCAN, VEGFB, VEZF1, VIM, VPS35L, VRTN, WASL, WDFY3, WDPCP, WDR27, WDR43, WDR77, WDR82, WDR86, WLS, WNT5B, WTAP, WWC1, WWTR1, XYLT1, YAP1, YBX3, YIF1A, YTHDF2, YWHAG, ZBTB10, ZBTB2, ZBTB20, ZBTB8A, ZC3H15, ZC3H6, ZDHHC21, ZEB1, ZFAND5, ZFP36L1, ZFP36L2, ZFP42, ZFPM2, ZFX, ZIC2, ZMIZ1, ZMYM1, ZMYND8, ZNF217, ZNF22, ZNF326, ZNF367, ZNF423, ZNF532, ZNF577, ZNF608, ZNF609, ZNF730, ZNF770, ZNF804B, ZNF827, ZNHIT1, ZNRF3, ZWINT

Column: mmc3.xlsx-cluster3-gene
Genes (1274): AASDHPPT, ABCG1, ABHD17B, ABHD6, ABI2, ABLIM1, ABT1, ACACA, ACAT2, ACBD6, ACIN1, ACLY, ACO1, ACSL3, ACTR3, ACYP2, ADA, ADAMTS19, ADCY9, ADGRD1, ADGRG2, ADH5, ADI1, ADRA2C, AFF1, AFF3, AFG2A, AK6, AKIRIN1, AKR1A1, AKR1B1, AKT3, ALCAM, ALDH1A2, ALDH3A2, ALKBH7, ALPK2, ALYREF, AMBRA1, AMD1, AMOTL1, AMOTL2, ANAPC10, ANK3, ANKUB1, ANP32A, ANP32B, ANXA2, ANXA5, AP1M2, APLNR, APOE, APRT, APTX, AR, ARF1, ARF6, ARHGAP10, ARHGAP24, ARHGAP42, ARHGAP6, ARHGDIA, ARID1A, ARID1B, ARID3A, ARL2, ARL4C, ARL5A, ARPC2, ARPC5L, ARPP19, ASAP1, ASCC3, ATP13A3, ATP2B1, ATP5F1A, ATP5MC3, ATP5ME, ATP5MF, ATP5MG, ATP5PD, ATP5PO, ATP6V0E1, ATRNL1, ATXN1, ATXN7L1, AVEN, AXIN2, BABAM2, BACE2, BAG1, BAMBI, BBLN, BCAR3, BCAS3, BCLAF1, BDP1, BEX2, BICC1, BLOC1S1, BMP4, BMPER, BMS1, BNIP3, BOLA3, BRIX1, BUD31, BZW1, C1QBP, C6orf62, CACHD1, CACNA2D1, CADM2, CALN1, CALR, CAMK1D, CAMK2D, CAMKK2, CAMLG, CAMSAP2, CAPG, CAPRIN1, CAPRIN2, CASK, CBR1, CBX3, CCAR1, CCBE1, CCDC122, CCDC169, CCDC33, CCDC86, CCM2, CCNA2, CCNB1, CCS, CCT2, CD200, CD81, CDA, CDC20, CDC25A, CDC25C, CDC26, CDCA7, CDCA7L, CDH1, CDH11, CDH18, CDH2, CDH20, CDH4, CDK12, CDK19, CDK2AP1, CDK6, CDKL5, CDX1, CDX2, CENPH, CENPP, CENPV, CENPX, CER1, CERS4, CERS6, CFC1, CGNL1, CHCHD3, CHEK2, CHID1, CHMP2A, CHORDC1, CHURC1, CIAO2B, CIP2A, CKS1B, CKS2, CLCN5, CLDN7, CLIC1, CLINT1, CLSPN, CLSTN2, CLTA, CLU, CLYBL, CMC2, CMSS1, CMTM8, CNBP, CNKSR3, CNTNAP2, COA1, COA4, COA6, COCH, COL13A1, COL1A2, COL23A1, COL27A1, COL6A2, COL9A2, COLEC12, COPB1, COPRS, COPS6, CORO1C, CORO2A, COX11, COX5B, COX6A1, COX6B1, COX7A2, COX7C, COXFA4, CPD, CPNE1, CPSF7, CRABP1, CRABP2, CREB3L2, CRLF1, CSDE1, CSNK2A2, CST3, CTBP1, CTDSPL, CTIF, CTNNB1, CTNND2, CTSV, CUTA, CUZD1, CYB5A, CYB5B, CYC1, CYCS, CYP1B1, CYP26A1, CYP51A1, DAB1, DAD1, DAPK1, DBI, DBN1, DCBLD2, DCHS2, DCTPP1, DCUN1D1, DDAH1, DDAH2, DDT, DDX10, DDX21, DDX5, DEF8, DFFA, DGKG, DHCR24, DHPS, DHRSX, DHX15, DHX33, DHX9, DIAPH2, DIAPH3, DIO3, DKC1, DLC1, DLG1, DLGAP1, DLL1, DLL3, DMD, DMKN, DNAAF2, DNAAF5, DNAAF9, DNAJA1, DNAJA2, DNAJC15, DNAJC2, DNAJC7, DNAJC9, DNM1, DOCK11, DOCK4, DOK6, DPH3, DPM1, DRG1, DTNA, DTYMK, DYNC1H1, DYNC1I2, DYNLL1, E2F3, E2F7, EBNA1BP2, ECH1, ECI1, EEF1A1, EEF1E1, EEF1G, EEF2, EEFSEC, EEPD1, EFNA5, EI24, EID1, EIF1, EIF1AX, EIF2S1, EIF3D, EIF3F, EIF3G, EIF3L, EIF4A1, EIF4A3, EIF4EBP2, EIF4G1, EIF4G2, EIF5, EIF5A, ELMO1, ELOA, ELOB, EMILIN2, EML2, ENHO, ENO1, ENOPH1, ENOX2, ENPP1, ENTREP1, ENY2, EOMES, EPC2, EPCAM, EPHA2, EPHA4, EPHA6, EPHB1, EPN2, ERH, ERP29, ETF1, EWSR1, EXOSC3, EXT1, EZR, FAAP20, FABP5, FADS1, FAF1, FAIM, FAM110B, FAM114A1, FAM120A, FAM184A, FAM24B, FAM89A, FARS2, FASN, FAU, FBN2, FBXO11, FCHSD2, FDX1, FERMT2, FGF12, FGF17, FGF2, FGF4, FGFR1, FHIP1A, FHIT, FKBP4, FKBP8, FLNA, FLNC, FMN1, FN1, FNIP2, FOXC1, FOXF1, FOXH1, FREM1, FSCN1, FST, FXYD5, FYN, FZD10, G3BP1, GAB1, GAB2, GABARAP, GABARAPL1, GABARAPL2, GAL, GALNT13, GALNT17, GAPDH, GAS7, GATA3, GCSH, GFOD1, GLDC, GLI3, GLRX5, GNAI2, GNAL, GNAQ, GNAS, GNG10, GNGT1, GOLGA2, GOLGA4, GPATCH4, GPC3, GPC6, GPHN, GPR55, GRB10, GREB1L, GRID2, GRIP1, GSTO1, GSTP1, GTF2A2, GTF2F2, GTF2I, GTF3A, GTF3C6, H1-3, H1-4, H2AC6, H2AX, H2AZ1, H2AZ2, H2BC11, H3-3B, HADHA, HAND1, HAPLN1, HAS2, HCFC1, HCFC1R1, HCRTR2, HDAC1, HDDC2, HDGFL2, HEBP2, HECTD2, HECW2, HIKESHI, HIPK1, HIPK2, HLA-A, HLA-C, HMGA2, HMGCR, HMGCS1, HMGN2, HMGN3, HNRNPA2B1, HNRNPDL, HNRNPF, HNRNPH1, HNRNPH3, HNRNPK, HNRNPL, HNRNPM, HNRNPR, HOXA1, HOXB2, HOXB3, HPN, HS3ST3A1, HSP90B1, HSPA5, HSPA8, HSPA9, HSPB1, HSPE1, HSPH1, HUNK, IARS1, ICE1, ID2, ID3, IDI1, IER3IP1, IFI27L2, IFITM3, IFRD1, IFT43, IFT57, IGF2BP1, IGF2BP3, IGFBP2, IGSF3, IK, IL17RD, IL1RAPL1, IMP3, IMPDH2, INTS7, IPO5, IPO7, IRS1, ISCA1, ISG20L2, ISYNA1, ITGA9, ITGAE, ITGB1, ITGB8, ITM2A, ITM2B, ITPR1, JADE3, JCAD, JPT1, JUND, KALRN, KANTR, KAZN, KCNMB4, KCNQ5, KCNT2, KDELR1, KDM5B, KDR, KHSRP, KIF1B, KIF26B, KIZ, KLF13, KPNB1, KRT10, KRT18, KRT8, KRTCAP2, LARP1, LCMT1, LDB2, LDLRAD3, LEF1, LEPROT, LGALS1, LGR5, LHFPL2, LHFPL6, LHX1, LIMCH1, LIMS1, LIN28B, LINGO1, LIPG, LIX1, LMNA, LMNB2, LRFN5, LRMDA, LRP8, LRRC75A, LSM1, LSM3, LSM6, LTA4H, LTBP1, LUC7L3, LYAR, LYPLA1, LYRM4, LZTS1, MACROH2A1, MAD2L1, MAD2L2, MAGI2, MAGI3, MAML2, MAML3, MAN1A1, MAN1A2, MAP1B, MAP4K4, MAP7, MAPK10, MAPK1IP1L, MAPK4, MAPK8, MAPRE1, MAPRE2, MARCKS, MAT2A, MAZ, MBNL1, MBNL3, MCC, MCL1, MCM2, MCM8, MCUB, MDFIC, MDH2, MED12L, MED13L, MEIS1, MEIS2, MEIS3, MESP1, MESP2, MEST, MFHAS1, MGAT5, MGMT, MGST1, MIA3, MID1IP1, MIX23, MIXL1, MLLT3, MLXIP, MMP16, MMP2, MORC2, MOXD1, MPC1, MPG, MPHOSPH6, MPRIP, MPZL1, MRFAP1, MRPL13, MRPL15, MRPL20, MRPL34, MRPL36, MRPL51, MRPS21, MRPS23, MRPS24, MRPS6, MRTO4, MSGN1, MSX1, MT-ATP6, MT-CO1, MT-CO3, MT-CYB, MT-ND2, MT-ND4, MT-ND4L, MT-ND5, MT1X, MT2A, MTCH2, MTPN, MTSS1, MYH9, MYL9, MYO10, MYO6, MZT1, MZT2A, MZT2B, NAA15, NAA50, NAP1L1, NAP1L3, NARS2, NAV2, NBEA, NBEAL1, NCAM1, NCOA1, NCOA4, NCOA5, NDUFA11, NDUFA13, NDUFA7, NDUFAB1, NDUFAF4, NDUFB1, NDUFC2, NDUFS2, NDUFV3, NECTIN2, NELFE, NES, NHP2, NHSL1, NIFK, NIPSNAP1, NKAIN2, NKAIN3, NKD1, NLGN4X, NME1, NME4, NOL10, NOL7, NOP14, NOP16, NOP56, NOP58, NPAS3, NPM1, NR6A1, NRG2, NRIP1, NRP1, NRXN3, NSFL1C, NTN1, NTS, NUDT11, NUDT21, NUDT4, NUP153, NUP160, NUP188, NUP42, NUP50, NUP54, NUP98, NUSAP1, NUTF2, OAT, OAZ1, OCIAD2, ODC1, OLA1, OLFM1, OLFM2, OLFML3, ORMDL1, OSBPL11, OSTC, PAAF1, PABPC1, PABPC4, PABPN1, PACS1, PAK1IP1, PALLD, PALM2AKAP2, PARK7, PARP14, PATJ, PBRM1, PCBP1, PCBP2, PCDH10, PCDH11X, PCDH19, PCDH7, PCLAF, PCNA, PCNP, PCNX4, PDCD5, PDCD6, PDCL3, PDE3B, PDE4D, PDHB, PDIA3, PDK1, PDLIM1, PDXK, PDZRN3, PEG10, PELI2, PERP, PFAS, PFDN2, PGD, PGK1, PGM1, PGP, PHF14, PHF21B, PHF5A, PHF6, PHGDH, PHYKPL, PIK3CB, PIK3R3, PINX1, PITPNC1, PJA2, PKIB, PKNOX1, PKP4, PLA2G12A, PLAGL2, PLCL2, PLD3, PLPP2, PLPP4, PNN, PNO1, POLA1, POLR2A, POLR2K, POLR3B, POLR3K, POM121, POP7, POU5F1, PPFIA2, PPIA, PPIB, PPIF, PPP1R14B, PPP1R21, PPP3CA, PPP4R3A, PPRC1, PRDX1, PRDX3, PRDX5, PRDX6, PRELID1, PREX1, PRICKLE1, PRIMA1, PRKD1, PRKG1, PRKN, PRMT5, PRPF6, PRR16, PRTG, PSAP, PSIP1, PSMA5, PSMA7, PSMC3, PSMD2, PSMD4, PSMD6, PSME1, PSME2, PSMG1, PTBP1, PTCH1, PTCHD4, PTEN, PTN, PTPN2, PTPRG, PTPRK, PTPRM, PTRH2, PTS, PTTG1, PYGL, R3HDM2, RAB11A, RAB13, RAB26, RAB31, RAB3B, RAB5IF, RABAC1, RABGAP1L, RABGEF1, RACK1, RAD23B, RAD51B, RALYL, RAN, RANBP1, RASGEF1B, RASGRP3, RASL10B, RASSF8, RBM14, RBM17, RBM3, RBM39, RBM47, RBMX, RBP1, RBPMS, RC3H1, RCC2, RCN2, RCOR2, RESF1, REV3L, RFFL, RGS7, RHEB, RHOB, RIF1, RNASEH1, RNASEK, RND3, RNF115, RNF175, RNF181, RNF213, RNF217, RNF220, RNF40, RNF7, ROBO2, ROCK2, ROR1, ROR2, RPL10A, RPL12, RPL22, RPL22L1, RPL27A, RPL28, RPL29, RPL3, RPL34, RPL35, RPL35A, RPL36, RPL36A, RPL37, RPL37A, RPL39, RPL41, RPL6, RPL8, RPLP2, RPS10, RPS12, RPS14, RPS15, RPS15A, RPS19, RPS19BP1, RPS2, RPS25, RPS26, RPS28, RPS3, RPS5, RPS8, RPSA, RPTOR, RRM2, RRP15, RRP1B, RRS1, RSL1D1, RSPO3, RTF1, RYBP, RYR3, S100A10, S100A11, S100A13, S100A6, SACS, SAFB2, SALL1, SALL4, SAT1, SBDS, SCD, SCFD2, SCG3, SDHC, SDHD, SEC61A1, SEC61B, SELENOF, SELENOW, SEMA3C, SEMA5A, SEMA6A, SEPTIN2, SERF2, SERPINE2, SETBP1, SETD1B, SEZ6L2, SF1, SF3B6, SFPQ, SFRP2, SH3KBP1, SH3PXD2A, SH3PXD2B, SH3RF1, SHB, SHISA6, SHISA9, SHISAL2B, SIPA1L2, SIVA1, SKAP2, SKP2, SLC12A2, SLC16A2, SLC22A3, SLC25A13, SLC25A3, SLC25A39, SLC25A6, SLC2A1, SLC35F3, SLC39A10, SLC39A7, SLC39A8, SLC7A5, SLCO2A1, SLIT2, SLIT3, SMAD3, SMAD5, SMAD6, SMARCA5, SMIM14, SMPD4, SNAI2, SND1, SNRNP25, SNRNP40, SNRPA, SNRPA1, SNRPD1, SNRPD2, SNRPD3, SNRPG, SNX18, SOCS1, SOX11, SOX5, SOX9, SP5, SPATA13, SPIN1, SPINT1, SPON1, SPRED2, SPRY4, SPSB4, SPTSSA, SQLE, SRFBP1, SRM, SRP9, SRPK1, SRPRB, SRSF1, SRSF10, SRSF2, SRSF3, SRSF5, SRSF6, SRSF7, SRSF9, SS18L2, SSB, SSBP2, SSH2, SSU72, ST6GAL1, ST6GALNAC3, ST8SIA1, ST8SIA6, STAG1, STAG2, STARD7, STAT3, STK33, STMN1, STRAP, STRBP, STX16, SUB1, SUCLG2, SUMO1, SUMO2, SUMO3, SUPT5H, SURF2, SYNCRIP, SYNDIG1, SYT1, SYT17, TACC2, TACR1, TAF13, TAF3, TAGLN, TAGLN2, TALDO1, TANC1, TARDBP, TASOR2, TASP1, TBPL1, TBX3, TBX6, TBXT, TCEAL4, TCF25, TCF3, TCF4, TCF7, TCF7L1, TCHP, TCOF1, TECR, TESK2, TEX10, TFDP1, TGFA, TGFB1, TGIF1, THADA, THOC1, THOC6, THSD7A, TIAM1, TIMM13, TIMM17A, TIMM21, TIMP1, TKT, TLN2, TM7SF3, TM9SF3, TMA7, TMEFF1, TMEM132B, TMEM132C, TMEM135, TMEM14C, TMEM160, TMEM256, TMEM258, TMEM33, TMSB15A, TMTC2, TNFRSF11B, TNIK, TNNT1, TNPO1, TNPO2, TNRC6B, TNRC6C, TOMM40, TOMM5, TOMM6, TOMM7, TOP1, TOP2A, TP53I11, TPCN1, TPD52, TPRKB, TPST1, TRA2B, TRABD2B, TRAP1, TRDN, TRERF1, TRIAP1, TRIM24, TRIM28, TRMT9B, TRRAP, TSC22D1, TSC22D2, TSR1, TSTD1, TTC28, TTC39B, TUBA1B, TUBA1C, TUBB2A, TUBB2B, TUBB3, TUBB4B, TUFM, TUSC3, TWSG1, TXN, TXNDC5, U2AF2, U2SURP, UBA52, UBE2C, UBE2E3, UBE2Q1, UBE3A, UBTF, UBXN1, UCHL3, UGDH, UHRF1, UNC5C, UNC5D, UQCC3, URI1, USP1, USP10, USP22, USP25, UST, UTP14A, UTRN, VASP, VAV3, VCAN, VIM, VPS35L, VSIG10, VWA5A, VWA8, WDFY3, WDPCP, WDR43, WDR59, WDR77, WDR82, WFDC2, WLS, WNT3, WNT5B, WNT8A, WTAP, WWC2, WWTR1, XBP1, XPO4, XPOT, XYLT1, YAP1, YIF1A, YME1L1, YPEL3, YTHDF2, YTHDF3, YWHAG, YY1, ZBTB10, ZBTB20, ZC3H15, ZC3H6, ZEB2, ZFP36L1, ZFP42, ZFX, ZIC2, ZMIZ1, ZMYM1, ZNF121, ZNF22, ZNF326, ZNF423, ZNF503, ZNF532, ZNF577, ZNF608, ZNF706, ZNF738, ZNF804B, ZWINT

Column: mmc3.xlsx-cluster6-gene
Genes (1265): AACS, AADAT, ABCE1, ABCG1, ABHD6, ABI2, ABLIM1, ABT1, ACACA, ACBD3, ACO1, ACSS3, ACTG1, ACVR2B, ADAMTS3, ADCY2, ADGRG2, ADGRL2, ADGRL3, ADI1, ADK, ADRA2C, AFF1, AFF3, AFG2A, AGAP1, AGO4, AK6, AKAP1, AKAP8L, AKR1A1, AKT3, ALCAM, ALDH1A2, ALKBH7, ALPK2, ALPK3, ALYREF, AMD1, AMOTL1, AMOTL2, ANAPC11, ANK2, ANKRD40, ANKUB1, ANP32A, ANP32B, ANPEP, ANTXR2, ANXA2, ANXA5, AOPEP, AP2B1, APOBEC3G, APOE, ARB2A, ARCN1, ARF6, ARHGAP10, ARHGAP24, ARHGAP28, ARHGAP6, ARID1A, ARID1B, ARID3A, ARID4B, ARL15, ARL2, ARL4C, ARL4D, ARPP19, ASS1, ASTN2, ATAD2, ATOX1, ATP1A1, ATP1B3, ATP5F1A, ATP5IF1, ATP5MC3, ATP5ME, ATP5MF, ATP6V1G1, ATRNL1, ATXN2, AURKA, AXIN2, B4GALT4, BABAM1, BAMBI, BARD1, BAX, BAZ1A, BAZ1B, BBLN, BBS9, BCAR3, BCAT1, BCL11A, BCL2L12, BCLAF1, BDP1, BICD1, BIRC5, BLM, BLOC1S1, BLVRB, BMP2, BMP4, BMP5, BMPER, BMPR2, BNIP3, BNIP3L, BOD1, BOLA3, BRCA2, BRD8, BTF3, BTG1, BUB1, BZW1, C1GALT1, C1QBP, C6orf132, C6orf62, CACNA2D1, CALD1, CALR, CAMK2D, CAMKK2, CAMLG, CAPG, CAPZB, CAST, CAVIN3, CBFA2T2, CBL, CBR1, CBX1, CCAR1, CCBE1, CCDC122, CCDC138, CCDC141, CCDC90B, CCM2, CCNB1, CCNB2, CCND1, CCND2, CCNY, CCS, CCT2, CCT8, CD200, CD24, CD81, CDA, CDC20, CDC25A, CDC26, CDC37, CDC40, CDC45, CDC6, CDC7, CDCA7, CDCA7L, CDH11, CDH2, CDH20, CDH4, CDK19, CDK2AP1, CDK4, CDK6, CDKAL1, CDKN3, CDX1, CDX2, CECR2, CENPE, CENPH, CENPK, CENPP, CENPV, CER1, CERS4, CFDP1, CGNL1, CHAF1A, CHCHD3, CHEK1, CHID1, CHMP2A, CHMP2B, CHORDC1, CHRNA3, CHRNB4, CHST11, CIB2, CIP2A, CKS1B, CLCN5, CLIC1, CLNS1A, CLSPN, CLSTN2, CLTB, CMAS, CMSS1, CMTM8, CNBP, CNKSR3, CNTNAP2, COA1, COA4, COCH, COL13A1, COL18A1, COL27A1, COL6A2, COL9A2, COLEC12, COMMD10, COPB1, COPRS, COPS3, CORO2A, COX5A, COX5B, COX6B1, COX7C, COXFA4, CPE, CRABP1, CRABP2, CRCP, CS, CSDE1, CSNK2B, CST3, CSTB, CTDNEP1, CTNNA1, CTNNAL1, CTNND2, CUTA, CUZD1, CYB5A, CYC1, CYCS, CYP26A1, DACT1, DAP, DBN1, DCAF8, DCPH1, DCTN2, DCUN1D1, DDAH1, DDAH2, DDHD1, DDT, DDX21, DEK, DHCR24, DHFR, DHPS, DHTKD1, DHX15, DIAPH3, DICER1, DIDO1, DIO3, DKC1, DLGAP1, DLGAP5, DLL3, DMXL2, DNAJA1, DNAJC9, DOCK4, DOK6, DPM1, DPYSL2, DTL, DUT, DYNC1H1, DYNC1I2, EBNA1BP2, ECH1, EDA, EEF1A1, EEF1E1, EEF1G, EEF2, EEPD1, EFNB2, EHD4, EI24, EID1, EIF1AX, EIF2S3, EIF3D, EIF3F, EIF3G, EIF4EBP2, EIF4G2, EIF4G3, EIF5, EIF5A, ELF1, ELFN1, ELL2, ELMO1, ELOB, ENC1, ENO1, ENY2, EOMES, EPB41L5, EPC2, EPHA2, EPN2, ERH, ERO1B, ERVK3-1, ETF1, ETNK1, ETV1, EVA1B, EWSR1, EXO1, EXOC4, EXOSC3, EXT1, EZR, FAAP20, FABP5, FADS2, FAF1, FAIM, FAM110B, FAM114A1, FAM117B, FAM120A, FAM135A, FAM177A1, FAM219A, FAM24B, FAM50A, FAM89A, FANCC, FARS2, FASN, FBLIM1, FBLN1, FBN2, FBRSL1, FBXO11, FBXO34, FBXO5, FDX1, FEM1B, FERMT2, FGF17, FGF4, FGFBP3, FGFR1, FHL3, FILIP1L, FKBP8, FLT1, FMNL2, FN1, FNIP2, FOXC1, FOXF1, FOXH1, FOXN3, FOXO1, FOXP1, FRAS1, FREM1, FST, FTL, FXR1, FXYD5, FZD2, G2E3, G3BP1, GAB1, GABARAP, GABARAPL1, GAD1, GALNT13, GALNT17, GAPDH, GATA6, GCSH, GFPT1, GLDC, GLG1, GLI3, GLO1, GLRX5, GMNN, GNAI2, GNAL, GNAO1, GNG10, GNG4, GNL3, GNPNAT1, GOLGA2, GPATCH2, GPATCH4, GPBP1L1, GPC3, GPC4, GPC6, GPD2, GPHN, GPR137C, GPR176, GRAMD1A, GREB1, GREB1L, GRID2, GRP, GSTO1, GSTP1, GTF2A2, GTF2F2, GTF3A, GTF3C2, GTF3C6, GYG2, H1-10, H1-2, H2AC6, H2AX, H2AZ1, H2AZ2, H2BC11, H4C3, HAGH, HAND1, HAPLN1, HAS2, HDAC1, HDDC2, HDGF, HDGFL2, HDIP1, HEBP2, HECW2, HELLS, HHEX, HK2, HLA-A, HLA-C, HMG20B, HMGA2, HMGN2, HMGN3, HMMR, HNRNPA1, HNRNPA3, HNRNPDL, HNRNPF, HNRNPH1, HNRNPH3, HNRNPL, HNRNPM, HNRNPR, HOXB2, HOXB3, HS3ST3A1, HS3ST3B1, HS6ST1, HSD17B11, HSP90B1, HSPA5, HSPA8, HSPB1, HSPE1, HSPH1, HUNK, HYCC1, IARS1, IARS2, ID2, ID3, IDI1, IER3, IFITM3, IFT57, IGF1R, IGF2BP1, IGF2BP2, IGF2BP3, IGFBP2, IGSF3, IK, IL17RD, IMMP2L, IMP3, IMPDH2, INTS6, INTS7, INTS8, IPO4, IPO5, IPO7, IRS1, IRS2, IRX3, IRX5, ISG20L2, ITFG2, ITGA5, ITGA9, ITGAE, ITGB1, ITM2A, ITM2B, ITPR1, JAK1, JAKMIP2, JCAD, JMJD1C, JPT1, JUND, KALRN, KCNMB4, KCNQ5, KDELR1, KDM5B, KDM7A, KHDRBS3, KHSRP, KIDINS220, KIF14, KIF22, KIF26B, KIF2C, KIF5C, KIFC1, KIZ, KLHL24, KLHL4, KMT2E, KPNA2, KPNB1, KRR1, KRTCAP2, LAMA1, LAMTOR2, LAPTM4B, LASP1, LCMT1, LDB2, LDHA, LDLRAD3, LEF1, LGALS1, LGR5, LHFPL2, LHX1, LIMCH1, LIMS1, LIN28A, LIN28B, LIX1, LMBR1L, LMNA, LRFN5, LRIF1, LRIG1, LRIG3, LRP10, LRRN1, LRRTM1, LRRTM4, LSM1, LSM3, LSM6, LTA4H, LUC7L2, LUC7L3, LYAR, LYPD6, LZTS1, MACROH2A1, MACROH2A2, MAD2L1, MAD2L2, MAGI1, MAGOHB, MAK16, MAML3, MAN1A1, MAN1A2, MAP1B, MAP2K4, MAP3K4, MAPK1IP1L, MARCKS, MARK4, MAT2A, MAT2B, MAZ, MBNL1, MBNL3, MCC, MCL1, MCM10, MCM2, MCM3, MCM4, MCM5, MCM6, MCM8, MCU, MCUB, MDN1, MEIS1, MEIS2, MEIS3, MESP1, MESP2, MEST, MGAT5, MGMT, MGST2, MICOS13, MID1IP1, MIDN, MIX23, MIXL1, MLF2, MLXIP, MMS22L, MOCS2, MPZL1, MRFAP1, MRFAP1L1, MRPL1, MRPL15, MRPL20, MRPL23, MRPL28, MRPL32, MRPL50, MRPL52, MRPS24, MRPS28, MSGN1, MSH2, MSX1, MSX2, MT-ATP6, MT-CO1, MT-CO3, MT-CYB, MT-ND1, MT-ND2, MT-ND3, MT-ND4, MT-ND4L, MT-ND5, MT1X, MT2A, MTA3, MTAP, MTDH, MTHFD2, MTMR14, MTR, MVB12A, MVB12B, MXD4, MYC, MYL9, MYLIP, MYO19, MYO1B, MYO6, MYO9B, MZT2B, NAA15, NAA50, NALF1, NAP1L1, NAV2, NAXE, NBEAL1, NCAM1, NCOA1, NCOA3, NCOA5, NDE1, NDUFA13, NDUFA3, NDUFA5, NDUFA7, NDUFAB1, NDUFAF4, NDUFAF6, NDUFB3, NDUFB7, NDUFS2, NDUFV1, NECTIN2, NELFE, NELL2, NEO1, NES, NETO2, NHSL1, NIFK, NIN, NINL, NIP7, NKAIN2, NKD1, NLGN4X, NME1, NME4, NMRAL1, NOC3L, NONO, NOP14, NOP53, NOP56, NOP58, NOPCHAP1, NPM1, NR2F6, NR6A1, NRCAM, NRG2, NRIP1, NRP1, NRXN3, NSUN7, NT5DC2, NTM, NTN1, NTN4, NTS, NUDT11, NUDT4, NUMB, NUP50, NUP54, NUP58, NUSAP1, NUTF2, NXN, ODC1, OGA, OLFM1, ORMDL1, OTX2, P3H2, PA2G4, PABPC1, PABPC4, PABPN1, PACS1, PAICS, PAK1IP1, PALM2AKAP2, PAPSS1, PARP14, PAXBP1, PBRM1, PBX3, PCBP1, PCBP2, PCDH17, PCDH19, PCDH7, PCLAF, PCMTD1, PCNA, PCNX4, PDCD5, PDCD6, PDE3B, PDHA1, PDIA3, PDIA6, PDLIM1, PDSS1, PDZD2, PDZRN3, PEMT, PFAS, PGK1, PHF14, PHF21B, PHF5A, PHF6, PHLDA2, PIK3C2A, PIK3CB, PITPNA, PKIB, PKM, PLAGL1, PLCXD3, PLEKHA6, PLIN3, PLK1, PLK2, PLPP4, PLSCR1, PLSCR2, PLTP, PLXDC2, PNN, PNO1, PNRC1, PODXL, POLA1, POLD4, POLQ, POLR1F, POLR3B, POLR3K, POR, POU2F1, POU5F1, PPIA, PPIB, PPIF, PPIP5K2, PPP1CA, PPP3CA, PPRC1, PRC1, PRDX1, PRDX3, PRDX5, PREX1, PRICKLE1, PRIM2, PRKG1, PRMT1, PRR13, PRTFDC1, PRTG, PSAP, PSD3, PSIP1, PSKH2, PSMA7, PSMC3, PSMD2, PSMD4, PSMD6, PSME1, PSME2, PSMG1, PTBP1, PTCH1, PTMS, PTPN13, PTPN2, PTPRG, PTPRK, PTTG1, PUDP, PUM3, PWWP3A, PYCR1, PYGO1, QSER1, RAB11FIP1, RAB13, RAB31, RAB3B, RAB5IF, RAB6A, RABGAP1L, RABGEF1, RACK1, RALB, RALGAPA1, RALGPS2, RANBP1, RASAL2, RASGRP3, RBBP8, RBFOX1, RBM17, RBM28, RBM3, RBP1, RBPMS, RCC2, RCN2, RESF1, REV3L, RFC3, RFWD3, RHOB, RHOBTB3, RIF1, RIMS2, RNASEK, RND3, RNF138, RNF149, RNF150, RNF152, RNF175, RNF181, RNF220, RNF7, ROBO1, ROGDI, ROR1, ROR2, RORA, RPL12, RPL13A, RPL22L1, RPL23A, RPL27A, RPL28, RPL29, RPL3, RPL32, RPL34, RPL35, RPL36A, RPL37, RPL39, RPL41, RPL6, RPL8, RPP21, RPP30, RPS10, RPS12, RPS15, RPS15A, RPS17, RPS19, RPS19BP1, RPS2, RPS20, RPS21, RPS25, RPS26, RPS28, RPS8, RRM2, RRP15, RRP1B, RRS1, RSL1D1, RSPO3, RUFY3, RUNX1T1, RYBP, SACS, SALL4, SAMD11, SAMD8, SAT1, SCAF8, SCD, SCFD2, SCLT1, SCNM1, SCP2, SCRN1, SDHD, SDK2, SELENOF, SELENOW, SEMA3C, SEMA6D, SEPTIN10, SEPTIN2, SEPTIN9, SERF2, SERP1, SERPINE2, SESN3, SETBP1, SEZ6L2, SF3B2, SF3B6, SFRP1, SFRP2, SH3KBP1, SH3RF1, SHISAL2B, SIAH1, SIK3, SIPA1L2, SIVA1, SKA2, SKAP2, SLC16A2, SLC1A3, SLC25A21, SLC25A3, SLC25A39, SLC25A6, SLC2A1, SLC2A3, SLC2A4RG, SLC35F3, SLC38A1, SLC39A10, SLC39A7, SLC39A8, SLC7A5, SLIT2, SMAD3, SMAD5, SMARCA1, SMC6, SMIM14, SMIM26, SMIM30, SMYD3, SNAI2, SND1, SNRPA, SNRPA1, SNRPD1, SOBP, SOX11, SOX5, SP5, SPAG9, SPIDR, SPIN1, SPON1, SPSB4, SQSTM1, SRCAP, SRFBP1, SRP54, SRP9, SRSF1, SRSF10, SRSF2, SRSF3, SRSF6, SRSF7, SRSF9, SS18L2, SSBP1, SSBP3, SSH2, SSR4, ST3GAL2, ST6GAL1, ST6GALNAC3, ST8SIA1, ST8SIA6, STAG1, STAG2, STARD7, STAT3, STAU1, STEAP1B, STMN1, STRBP, STX16, SUB1, SUMO2, SURF2, SYAP1, SYNCRIP, SYNDIG1, TACC3, TAGLN, TALDO1, TANC1, TAOK3, TARDBP, TASOR2, TASP1, TAX1BP1, TBC1D5, TBPL1, TBX3, TBXT, TCEAL4, TCF25, TCF4, TCF7L1, TCF7L2, TCP11L1, TENM4, TESK2, TET1, TFAM, TGFB1, TGIF1, THSD7A, TIA1, TIAM1, TIMM10B, TIMM17A, TIMM8A, TIMP1, TIPE1, TKT, TLE1, TLE3, TLE4, TLE5, TLN1, TLN2, TM9SF2, TM9SF3, TMA7, TMEFF1, TMEM131, TMEM131L, TMEM132B, TMEM132C, TMEM135, TMEM14C, TMEM160, TMEM256, TMEM258, TMEM51, TMEM87A, TMTC2, TNC, TNFRSF11B, TNIK, TNNT1, TNRC6C, TOMM40, TOMM5, TOMM7, TOPBP1, TP53I11, TPCN1, TPRKB, TPX2, TRABD2B, TRAP1, TRAPPC3, TRIAP1, TRIM24, TRIM28, TRIM71, TRMT10C, TRMT11, TRPM3, TRPS1, TSC22D1, TSLIG1, TSR1, TSTD1, TTC17, TTC28, TTC39B, TTN, TUBA1B, TUBA1C, TUBB2B, TUBB4B, TUBB6, TUBGCP3, TUFM, TUSC3, TXN, TXNIP, TXNRD1, U2SURP, UBC, UBE2Q1, UBE2S, UBN2, UBXN1, UBXN7, UCHL3, UCK2, UHRF1, UNC5C, UNC5D, UNG, UQCC3, UQCR10, UQCRC1, USP1, USP47, UST, UTP20, VASP, VAV3, VCAN, VCP, VEGFB, VEZF1, VIM, VPS13B, VRTN, VTI1A, VWA8, WDFY1, WDFY3, WDR82, WFDC2, WIPI1, WLS, WNT8A, WWOX, XBP1, XPO4, XYLT1, YAP1, YES1, YIF1A, YIPF3, YPEL3, YTHDF2, YTHDF3, YWHAG, ZBTB1, ZC3H15, ZC3H4, ZC3H6, ZEB2, ZFP36L1, ZFP42, ZFX, ZIC2, ZMIZ1, ZMYM5, ZNF107, ZNF121, ZNF146, ZNF195, ZNF217, ZNF22, ZNF367, ZNF423, ZNF43, ZNF503, ZNF608, ZNF609, ZNF718, ZNF770, ZNF90, ZNHIT1, ZSWIM6, ZWINT
